Paper: PMC7769171
Source: Rummagene, which extracts columns of genes from supplementary tables. Genes are given as human symbols even where the study used another organism, and not in the table's order.

Column: PHY2-9-e14661.nxml--Gene_symbol
Caption: lncRNAs and mRNAs (Figure 1c). From this profile, we uncovered 95 significantly upregulated and 8**6**  Ten most downregulated mRNAs in HUVECs upon pravastatin (10 µM) stimulation in comparison to controlsGene symbolABI1SND1TMED2RAB23SCAF8SNX10EMDSGK1B4GALT6PRIM2
Genes (7): DMKN, TMED2, SND1, ABI1, APOLD1, SNX10, SCAF8

Column: PHY2-9-e14661.nxml--Unnamed_4
Genes (6): CIITA, PRKRA, UTY, C12orf56, TMEM150C, REV3L

Column: PHY2-9-e14661.nxml--Unnamed_1
Genes (10): SNX10, PRIM2, SCAF8, TMED2, SGK1, SND1, ABI1, EMD, RAB23, B4GALT6
